Paper: PMC9036134 (part 16 of 32)
Gene lists read by software from the paper's tables and supplementary files (Rummagene). Names were converted to human gene symbols, whatever the organism studied; row order is not kept.

Column: mmc6.xlsx-TableS5-Unnamed_298
Caption: with increased granularity. We performed MEGENA on the transcriptomic data corresponding to each sex (**Tables S5**)  Table S5. Female ferrets: MEGENA network module composition, related to Figure 4
Genes (9): ADAMTS13, CD244, FOS, MAP3K6, MPDU1, NACAD, RASEF, SLC6A12, TRPV4

Column: mmc6.xlsx-TableS5-Unnamed_299
Caption: with increased granularity. We performed MEGENA on the transcriptomic data corresponding to each sex (**Tables S5**)  Table S5. Female ferrets: MEGENA network module composition, related to Figure 4
Genes (14): ADA2, AGTPBP1, CADM1, CASKIN2, CCDC39, CCDC88A, DNMT3B, H1-0, HMGA2, LCLAT1, NR2C2AP, RHBDL2, RRS1, SLC36A4

Column: mmc6.xlsx-TableS5-Unnamed_300
Caption: with increased granularity. We performed MEGENA on the transcriptomic data corresponding to each sex (**Tables S5**)  Table S5. Female ferrets: MEGENA network module composition, related to Figure 4
Genes (13): AHCTF1, EMB, GPA33, HAL, HECW2, HPN, KLF7, SH3RF1, SHLD2, SLC12A4, SPP1, TCN1, VPS25

Column: mmc6.xlsx-TableS5-Unnamed_301
Caption: with increased granularity. We performed MEGENA on the transcriptomic data corresponding to each sex (**Tables S5**)  Table S5. Female ferrets: MEGENA network module composition, related to Figure 4
Genes (8): ACTL6B, CD300E, CTTN, FAR2, FUNDC1, PPP3CA, RNF144A, TMEM164

Column: mmc6.xlsx-TableS5-Unnamed_302
Caption: with increased granularity. We performed MEGENA on the transcriptomic data corresponding to each sex (**Tables S5**)  Table S5. Female ferrets: MEGENA network module composition, related to Figure 4
Genes (10): ASB2, CASS4, CD101, FSTL1, JAML, NCR3LG1, SLC25A43, SLC26A6, SOAT2, TREML2

Column: mmc6.xlsx-TableS5-Unnamed_303
Caption: with increased granularity. We performed MEGENA on the transcriptomic data corresponding to each sex (**Tables S5**)  Table S5. Female ferrets: MEGENA network module composition, related to Figure 4
Genes (68): ADAMTS14, AQP3, ATP8B4, ATXN7L3B, C3orf18, CDC25B, CHCT1, CHMP6, COPZ2, CTLA4, CXCR3, DGKH, ECSIT, FAM20B, FNIP2, GNS, GPC2, GPR25, IRAK2, ITGA4, ITPKA, JCAD, KRABD3, KRT19, LAMP2, LAS1L, LDOC1, LIN7B, LSG1, NCKAP5L, NFE2L2, NOP9, NPTN, NSMF, NTHL1, PCGF5, PERM1, PIK3R6, PJA2, PMM2, PPT1, PRADC1, PSTK, QTRT1, RAB32, RAB9A, REEP5, RIBC1, RNFT2, RWDD2A, SEMA3C, SEPHS1, SHPK, SLC30A1, SLC8A1, SNX22, STAU1, STK3, TLN2, TPM2, UGP2, USP12, USP8, VAPB, VMP1, VPS4B, ZBTB48, ZP1

Column: mmc6.xlsx-TableS5-Unnamed_304
Caption: with increased granularity. We performed MEGENA on the transcriptomic data corresponding to each sex (**Tables S5**)  Table S5. Female ferrets: MEGENA network module composition, related to Figure 4
Genes (30): ABCB9, ARHGAP33, BCL9L, CNTF, DLG4, ERCC6, FAM114A2, FCHO1, H3-3B, INPP5F, IP6K3, KLC2, LLGL2, MALT1, MED15, MKS1, MLLT6, NLRC3, NRXN2, PRSS27, SERPINE1, SLC75A1, SLC7A6, SNCB, SPG21, TAF1A, TM7SF2, TRIM13, UBTD2, USP27X

Column: mmc6.xlsx-TableS5-Unnamed_305
Caption: with increased granularity. We performed MEGENA on the transcriptomic data corresponding to each sex (**Tables S5**)  Table S5. Female ferrets: MEGENA network module composition, related to Figure 4
Genes (13): AATF, BCL2, DDX56, GALC, JADE2, KDM2B, MUTYH, NALF2, NEMP2, PPP1R16B, TMEM109, ZNF777, ZSCAN20

Column: mmc6.xlsx-TableS5-Unnamed_306
Caption: with increased granularity. We performed MEGENA on the transcriptomic data corresponding to each sex (**Tables S5**)  Table S5. Female ferrets: MEGENA network module composition, related to Figure 4
Genes (53): ARHGAP30, ATG101, CARF, CASC3, CDV3, CEP44, CFAP97, CIBAR1, COPG1, COPS3, DHX16, DHX38, DHX8, FADD, GMPS, HCLS1, HDHD2, INTS13, IP6K1, ITGB7, LRPPRC, METTL25, MRPS22, MTRF1L, MUL1, NAA35, NIPSNAP2, PDCD5, POLB, POLDIP3, PTPN6, RAB11FIP4, RAC2, RASSF5, RFFL, RMI1, RNF220, RUNDC1, SC5D, SCFD1, SNRK, SNX14, SPRYD3, SUSD6, TAF1D, TEDC2, TMUB2, UBE2Q1, UFSP2, USP19, UTP4, ZFYVE27, ZNF19

Column: mmc6.xlsx-TableS5-Unnamed_307
Caption: with increased granularity. We performed MEGENA on the transcriptomic data corresponding to each sex (**Tables S5**)  Table S5. Female ferrets: MEGENA network module composition, related to Figure 4
Genes (12): ABHD14A, ALDH6A1, CCDC97, DENND4B, FBRS, GSE1, LRATD2, MNT, PPP2R2D, SLC35B2, TRIM56, ZNF628

Column: mmc6.xlsx-TableS5-Unnamed_308
Caption: with increased granularity. We performed MEGENA on the transcriptomic data corresponding to each sex (**Tables S5**)  Table S5. Female ferrets: MEGENA network module composition, related to Figure 4
Genes (33): ACAD8, ADH4, AIDA, AZI2, CCNE1, CSNK1E, DBN1, DOCK10, ELF1, EPHX3, FES, FOXJ2, HP1BP3, IFI30, IKZF2, IMPDH1, MDM2, MIIP, MINDY1, ORC6, OTUD4, PPEF2, RRM2B, SLC29A1, SLC2A12, SLC30A4, SNUPN, STAP1, TNPO1, TPST2, TRMO, WDR19, ZNF382

Column: mmc6.xlsx-TableS5-Unnamed_309
Caption: with increased granularity. We performed MEGENA on the transcriptomic data corresponding to each sex (**Tables S5**)  Table S5. Female ferrets: MEGENA network module composition, related to Figure 4
Genes (28): ADGRE2, AGRN, AHCYL2, DDX59, DOP1B, EZR, FAM234B, GRK5, HDAC6, IRF3, JPT1, KLHL6, MDC1, NEK8, NFX1, NKTR, NMUR1, P2RX7, SETDB1, SIDT1, SLC25A28, TAF8, TLE4, TRIM4, UNC45B, UVRAG, YTHDF2, ZNF75D

Column: mmc6.xlsx-TableS5-Unnamed_310
Caption: with increased granularity. We performed MEGENA on the transcriptomic data corresponding to each sex (**Tables S5**)  Table S5. Female ferrets: MEGENA network module composition, related to Figure 4
Genes (9): ARID2, CASP8AP2, GTF2A1, RANBP2, RBM26, SBNO1, UBA6, UBE3A, ZNF292

Column: mmc6.xlsx-TableS5-Unnamed_311
Caption: with increased granularity. We performed MEGENA on the transcriptomic data corresponding to each sex (**Tables S5**)  Table S5. Female ferrets: MEGENA network module composition, related to Figure 4
Genes (11): BPGM, CLIC2, FECH, MIMS2, NANP, NCOA4, NGEF, SOX6, SPTA1, TENT5C, VPS45

Column: mmc6.xlsx-TableS5-Unnamed_312
Caption: with increased granularity. We performed MEGENA on the transcriptomic data corresponding to each sex (**Tables S5**)  Table S5. Female ferrets: MEGENA network module composition, related to Figure 4
Genes (36): AHSP, ALAS2, ASB1, ASIC4, CARHSP1, CDK2AP1, CTSE, DNAJA4, DNAJB2, ELMO3, FKBP8, GCH1, HBB, IFRD2, KEL, LGALS1, MARCHF3, NECTIN1, PAQR9, PHOSPHO1, PKLR, PRDX2, SEPTIN4, SESN3, SLC25A39, SLC38A5, SMYD1, SORBS1, SPECC1, SPINK4, TMT1A, TRIM58, TSPAN33, TXNL1, WFDC1, ZG16

Column: mmc6.xlsx-TableS5-Unnamed_313
Caption: with increased granularity. We performed MEGENA on the transcriptomic data corresponding to each sex (**Tables S5**)  Table S5. Female ferrets: MEGENA network module composition, related to Figure 4
Genes (18): BSDC1, C11orf71, CDC34, CTNNBL1, CYP4B1, DUSP14, GPT, H2AC25, HMBS, NDUFB9, PDAP1, PSMF1, TUBB4B, UBAC1, UBXN6, UROD, USF2, ZNRD2

Column: mmc6.xlsx-TableS5-Unnamed_314
Caption: with increased granularity. We performed MEGENA on the transcriptomic data corresponding to each sex (**Tables S5**)  Table S5. Female ferrets: MEGENA network module composition, related to Figure 4
Genes (232): ABLIM2, ABTB1, ACER2, ACKR5, ACTC1, ACTG1, ADAMTS12, ADAMTS2, ADCY6, ADI1, AKAP12, AKAP6, AKIRIN2, ALG11, AMDHD1, ANGPT1, APBA1, ARHGAP28, ARHGEF25, ARHGEF28, ART4, ATP6V1G1, ATP7B, AVIL, BCAT2, BCL2L10, BEND7, C16orf89, CACNG6, CALD1, CALY, CAPN5, CBLC, CCDC158, CCL14, CCN2, CCSAP, CD109, CD226, CD36, CD63, CD9, CDH5, CFL1, CHDH, CITED1, CLEC1B, CLEC9A, CLIC4, CLU, COX5B, CWC25, DCAF5, DCSTAMP, DENND1B, DENND2B, DPYS, DRG1, ECM1, EFCAB3, EFHC2, EGF, EHF, ENPP6, EPDR1, ERBB3, ESAM, F9, FAM13C, FBXO40, FEZ2, FHOD3, FLT1, FMO4, GABBR2, GALNT1, GCHFR, GDE1, GNAS, GNAZ, GP6, GPM6B, GRID2IP, GTPBP1, GUCY1B1, HK1, HLF, HPSE, HSD17B7, HYDIN, IFT20, INPP5A, IRAG1, ISCU, ITGB1, JAM3, KCNAB1, KCNJ5, KCNMB1, KCTD2, KDR, KDSR, KIF17, KLHL5, KRT78, LGALSL, LIMS1, LRRC8B, LRRC8D, LSM10, MAML2, MAP3K19, MAPK6, MAST4, MCFD2, MEIS1, MICAL1, MICU3, MMP19, MOSPD1, MPL, MRPS28, MSL3, MTA3, MTHFD2L, MYL9, MYLK, NAT9, NCK2, NCMAP, NECAB3, NFYA, NINL, NPAS4, ORMDL3, P2RX1, PBX1, PCDH9, PDE3B, PDGFD, PDSS2, PDXDC1, PEBP1, PECAM1, PHYHIPL, PLCB4, PLEKHA3, PLXNB3, PPBP, PPCDC, PRIMPOL, PRKG1, PROS1, PTGR1, PTP4A2, PYGM, QSOX1, RAB11B, RAB38, RAB40C, RAD54B, RAMP1, RBFOX2, RBMX2, RDH16, REEP2, REM1, REM2, RGR, RGS6, RHAG, RNF7, RPP30, RPRD1A, RTRAF, RUFY2, RXFP1, SDCCAG8, SEC14L5, SEMA5A, SERINC1, SERPINE2, SERPINF2, SH3BGR, SH3D19, SIPA1L2, SLA, SLC14A1, SLC22A16, SLC25A16, SLC25A33, SLC67A1, SLCO2A1, SMAGP, SNCAIP, STRN4, STX18, SYN1, SYT16, SYTL4, TAC3, TACC1, TCF12, TFPI, TGFB1I1, TIGD2, TIMELESS, TIMM8A, TMTC4, TPM4, TRPC6, TRPM1, TSC22D1, TSPAN15, TSPAN9, TUBA8, UBE2V1, UPK1A, UROS, USP38, USP43, VCL, VPREB3, VPS50, VSIG10, VSTM2A, XPA, ZDHHC19, ZDHHC4, ZER1, ZFR2, ZNF512

Column: mmc6.xlsx-TableS5-Unnamed_315
Caption: with increased granularity. We performed MEGENA on the transcriptomic data corresponding to each sex (**Tables S5**)  Table S5. Female ferrets: MEGENA network module composition, related to Figure 4
Genes (21): ARSL, BMAL1, CACNB4, CD151, DNM1, DRD2, EBPL, FADS1, FBLN1, FBLN2, FBXW8, GJA5, GOLM1, NIBAN2, SERPINH1, SFXN5, SLC38A11, ST6GALNAC6, TCN2, TREML1, VSIG2

Column: mmc6.xlsx-TableS5-Unnamed_316
Caption: with increased granularity. We performed MEGENA on the transcriptomic data corresponding to each sex (**Tables S5**)  Table S5. Female ferrets: MEGENA network module composition, related to Figure 4
Genes (33): AHI1, ARRB1, CAPN6, CFAP251, CGNL1, CLPTM1, CORIN, ECHDC3, EMP1, ETNK2, FBXO5, FHL1, GNPDA1, GP1BA, ITGA2B, KLRB1, MAPRE3, MFSD2B, MPIG6B, NKD1, PKP2, PTGS1, RBPMS2, RORB, SH3BGRL2, SIAE, SORT1, STPG1, SUCNR1, VWF, WBP1, WNK4, ZYX

Column: mmc6.xlsx-TableS5-Unnamed_317
Caption: with increased granularity. We performed MEGENA on the transcriptomic data corresponding to each sex (**Tables S5**)  Table S5. Female ferrets: MEGENA network module composition, related to Figure 4
Genes (12): BCAM, CIMAP1D, CST3, EEF1A2, FGF1, HSD17B14, NRN1, PLA2G5, PROSER2, S100A6, TMEM9B, WEE1

Column: mmc6.xlsx-TableS5-Unnamed_318
Caption: with increased granularity. We performed MEGENA on the transcriptomic data corresponding to each sex (**Tables S5**)  Table S5. Female ferrets: MEGENA network module composition, related to Figure 4
Genes (14): ATG9B, GIPC3, GP9, GPRC5B, HDC, IQCK, ITGB5, KIF18A, LIMK1, NOS3, NT5C3B, PRKAR1B, PRPH2, TNNT2

Column: mmc6.xlsx-TableS5-Unnamed_319
Caption: with increased granularity. We performed MEGENA on the transcriptomic data corresponding to each sex (**Tables S5**)  Table S5. Female ferrets: MEGENA network module composition, related to Figure 4
Genes (27): ACADSB, AMIGO2, CACNA1D, CASK, CDS1, CRIM1, DAPP1, DENND2C, DIMT1, EFNA5, FBXW11, KIF2A, LPAR1, MCTP1, MTMR10, MTPN, NUB1, P2RY12, PDE5A, PDHX, PHLDB2, PIEZO2, PTPRJ, RGS18, SMIM3, TENM2, TIMP3

Column: mmc6.xlsx-TableS5-Unnamed_320
Caption: with increased granularity. We performed MEGENA on the transcriptomic data corresponding to each sex (**Tables S5**)  Table S5. Female ferrets: MEGENA network module composition, related to Figure 4
Genes (28): ALDH1A3, ATP1B3, BLTP3B, BPNT2, C1orf21, CAMKK1, CD46, CD55, CORO1C, DEGS1, DUSP10, FMN1, GSKIP, HACD4, IL17RB, LAMA4, LRRFIP2, PIK3CB, PLIN2, PRKAA1, RALGPS1, RTN3, SLC30A9, SLC40A1, TM6SF1, TMEM59, TNFAIP1, ZFAND2A

Column: mmc6.xlsx-TableS5-Unnamed_321
Caption: with increased granularity. We performed MEGENA on the transcriptomic data corresponding to each sex (**Tables S5**)  Table S5. Female ferrets: MEGENA network module composition, related to Figure 4
Genes (20): CDKAL1, COXFA4, EDN1, FARS2, GNG11, HMGN3, HSBP1, IFTAP, MCMDC2, MGST3, MYL6B, MYLK4, PHF14, PIK3R4, SEC61G, SERPINI1, SVIP, TLL2, TMC1, TTC27

Column: mmc6.xlsx-TableS5-Unnamed_322
Caption: with increased granularity. We performed MEGENA on the transcriptomic data corresponding to each sex (**Tables S5**)  Table S5. Female ferrets: MEGENA network module composition, related to Figure 4
Genes (18): CALM2, CAV2, CSTB, DUSP12, DYNLRB1, EMC3, FGFR1OP2, GABARAPL1, GALR1, HTR2A, LAMTOR3, NCBP2L, PAIP2B, PDCD10, PEX12, PRTFDC1, SDHAF4, TPK1

Column: mmc6.xlsx-TableS5-Unnamed_323
Caption: with increased granularity. We performed MEGENA on the transcriptomic data corresponding to each sex (**Tables S5**)  Table S5. Female ferrets: MEGENA network module composition, related to Figure 4
Genes (137): ADAM9, AKAP9, ARFRP1, ATAD2, ATM, B3GNT5, B4GALT7, B4GAT1, BANK1, BTLA, C5, CCDC136, CCDC181, CCDC25, CD200, CDADC1, CDC37, CEBPG, CEP192, COIL, CTPS2, CTSH, CYP2R1, DCBLD1, DDI2, DDX52, DLG1, DNAH6, DNAJB13, DZIP3, ENPP1, EXOSC1, FAM161A, FAM81A, FBXO22, FER1L5, GLT8D1, GOLGB1, GPALPP1, GPR157, ICA1L, IFITM5, IPO11, IQCB1, ITPR2, JADE3, KCTD3, KLHL20, LAMTOR1, LANCL1, MAP3K1, MAPKAPK3, MBD4, MCF2L2, MCM8, MEF2C, METAP1D, MIOS, MIS18BP1, MORN3, MPPED2, MSH2, MTERF1, MTERF2, MYEF2, NAA16, NDC1, NFE2L3, NPAT, NUP133, NUP155, OCLN, PARL, PCOLCE2, PDK1, PDSS1, PGM3, PHC1, PLEKHA5, POLH, PPM1K, PPP1R12C, PPP3CB, PRKDC, PSAT1, PURG, RAB11FIP5, RALGAPA1, RASA1, RASGRP3, RDH11, RFX3, RINT1, RNLS, RRAGB, RUNX1, S100PBP, SAAL1, SCNN1A, SEC22A, SETX, SLC15A2, SLC24A5, SLC38A8, SMARCAD1, SNAPC3, SPATA31H1, SPICE1, SRPK1, STRBP, SV2C, TBC1D4, TBCB, TC2N, TECPR1, TERF2, THNSL1, TMEM184B, TMEM216, TNFRSF11A, TRAPPC1, TRPM7, ULK4, UNC13C, WDR76, WRN, YARS2, ZCCHC4, ZCCHC7, ZMYM1, ZNF180, ZNF354C, ZNF436, ZNF502, ZNF572, ZNF639, ZNF793

Column: mmc6.xlsx-TableS5-Unnamed_324
Caption: with increased granularity. We performed MEGENA on the transcriptomic data corresponding to each sex (**Tables S5**)  Table S5. Female ferrets: MEGENA network module composition, related to Figure 4
Genes (21): ANKRD39, ARPC5L, COL11A2, DIP2C, FCER2, GLYCTK, HES1, HLA-DOB, HLA-DRA, HYKK, ICA1, KCNN2, NLE1, PDHA1, PTPRE, RNF122, SELENOW, SNN, SPATA24, TIMM44, TXNL4A

Column: mmc6.xlsx-TableS5-Unnamed_325
Caption: with increased granularity. We performed MEGENA on the transcriptomic data corresponding to each sex (**Tables S5**)  Table S5. Female ferrets: MEGENA network module composition, related to Figure 4
Genes (25): ANKAR, ANKRD28, ATOSA, BRCA2, C18orf54, CAPN7, CNOT2, CTDSPL2, EPM2AIP1, GUCY2C, LAPTM4B, LRGUK, LRRC34, N4BP2L1, POLR2E, PRDM10, PRPF40A, RIMS3, SKIC3, SUZ12, TASOR, TCERG1, TOP2B, ZNF157, ZNF184

Column: mmc6.xlsx-TableS5-Unnamed_326
Caption: with increased granularity. We performed MEGENA on the transcriptomic data corresponding to each sex (**Tables S5**)  Table S5. Female ferrets: MEGENA network module composition, related to Figure 4
Genes (13): BBOF1, BRMS1, CRLS1, GPANK1, LEMD2, MBTD1, MOB1B, MRFAP1, MTX3, NUDT18, RFX7, VCPKMT, ZDHHC21

Column: mmc6.xlsx-TableS5-Unnamed_327
Caption: with increased granularity. We performed MEGENA on the transcriptomic data corresponding to each sex (**Tables S5**)  Table S5. Female ferrets: MEGENA network module composition, related to Figure 4
Genes (77): ADAMTS1, AGER, ANAPC1, ARL2BP, CBY1, CCDC163, CCDC43, CEP43, CLCN4, CNOT9, CNTRL, CPSF3, CTCF, DAAM1, DLG3, DNAAF1, DNAJC27, DNASE1, ELP1, ETS1, FANCG, FBLN5, FOXO1, FTSJ1, GART, GNE, GPR161, GPR183, GSTM3, HAPLN1, HLA-DOA, ID3, IFT122, KANSL1, LANCL2, LARS1, MARVELD2, MLH1, MYBPC2, NOL10, OTUD3, PHF19, PIK3C2B, PLEKHG1, PMS2, PWP1, QRICH1, RASGRP1, RBM15, REEP4, RPA2, RRAS2, SEC22C, SEPTIN11, SERPIND1, SLAMF1, SLC25A30, SLC66A3, SMYD5, STIL, TAC1, TDRKH, TNFSF8, TRMT6, TSC1, URB1, USP13, UTP25, WARS2, WDPCP, XRRA1, ZBTB5, ZFYVE9, ZNF10, ZNF345, ZNF346, ZNF831

Column: mmc6.xlsx-TableS5-Unnamed_328
Caption: with increased granularity. We performed MEGENA on the transcriptomic data corresponding to each sex (**Tables S5**)  Table S5. Female ferrets: MEGENA network module composition, related to Figure 4
Genes (80): ACD, ADPRM, B3GLCT, C16orf46, C17orf75, CA5B, CA9, CABLES1, CCR6, CDCA7L, CEMIP2, CHST10, CLEC17A, COBL, DEPDC5, DEUP1, EDA, EGR1, EIF4E3, ENTPD7, EPHX2, EXOSC2, FKBPL, FMNL3, GCNT3, GGA2, GPC3, GPD1L, GPR19, GRB7, HAUS5, HDAC9, IFNLR1, LRRC4, LYSMD4, MAN2A2, MAP3K14, MREG, NBEA, NFATC2, NOX1, ODAD1, OSGIN1, PARD6B, PDE4C, PHLPP2, POC1A, PODXL, PROX1, PTCH1, RCN3, RPP38, RTTN, RUBCNL, SAMM50, SEMA4F, SEPTIN8, SGSM1, SH3BP5, SLC10A1, SLC9A9, SNX29, SNX9, TAFA3, TCFL5, TKTL1, TNFSF4, TNXB, TSHZ3, TSPYL4, TTF2, UBFD1, USP54, UXS1, ZNF2, ZNF395, ZNF630, ZNF652, ZSCAN30, ZXDC

Column: mmc6.xlsx-TableS5-Unnamed_329
Caption: with increased granularity. We performed MEGENA on the transcriptomic data corresponding to each sex (**Tables S5**)  Table S5. Female ferrets: MEGENA network module composition, related to Figure 4
Genes (52): ABLIM1, AFF3, AQR, ARHGAP35, BACH2, C2CD3, CAMK2A, CEP41, CEP97, DHX9, EDRF1, ELK3, FAM114A1, FIP1L1, IFT140, IKZF3, JMY, KAT6B, KIAA1549, KIAA1958, LONRF2, LRIG2, MAP4K5, MAP7D3, MGAT5, NAPEPLD, PFN2, PIKFYVE, PPP1R26, PRICKLE1, RALGPS2, RECK, RNF32, SCAF8, SDK2, SLC16A1, SLC38A1, SLC9A7, SNX30, SP4, SPTBN2, ST6GAL1, TANC2, THRB, TMEM245, TNRC6C, TRNAU1AP, TST, YLPM1, ZMYM4, ZNF106, ZYG11B

Column: mmc6.xlsx-TableS5-Unnamed_330
Caption: with increased granularity. We performed MEGENA on the transcriptomic data corresponding to each sex (**Tables S5**)  Table S5. Female ferrets: MEGENA network module composition, related to Figure 4
Genes (24): APBB3, B3GAT2, CCDC14, CEP68, CPT1A, DKC1, ERCC3, HAAO, NOP2, NOP56, PAWR, PCYOX1L, PDK4, PGBD1, RBM6, SERHL2, SLC25A20, TLK1, TMED10, TRAF5, TRIM68, VPS52, ZNF202, ZNF75A

Column: mmc6.xlsx-TableS5-Unnamed_331
Caption: with increased granularity. We performed MEGENA on the transcriptomic data corresponding to each sex (**Tables S5**)  Table S5. Female ferrets: MEGENA network module composition, related to Figure 4
Genes (76): ACACA, ADCY7, APOOL, ARID5B, ASH1L, BAZ1B, CDKL4, CHIC2, CLN6, COPA, CRY2, CUL9, CYFIP2, DDB1, DDI2, DGKD, DOCK2, EDC4, FBXO32, FGF17, FHIP1B, FLNB, GALNT2, GPR55, GTF3C4, HIRA, HLCS, IKBIP, ITGA3, KAT7, LETM1, MB, MGRN1, MTOR, NBAS, NDUFS1, NUMA1, OSER1, PACS1, PI4KA, POGZ, POLR3B, PRMT7, PRPF8, RECQL5, SFT2D2, SH3BP5L, SIGIRR, SLC7A1, SMARCA2, SPAG8, SPECC1L, SPTAN1, ST3GAL1, STIM1, SYMPK, TBCD, TCF20, TGM1, TMEM143, TMEM43, TMEM94, TNPO2, TNPO3, TP53BP2, TRAK1, TRAPPC9, TRUB2, WFS1, WSCD2, ZMYND8, ZNF18, ZNF438, ZNF606, ZNF629, ZZEF1

Column: mmc6.xlsx-TableS5-Unnamed_332
Caption: with increased granularity. We performed MEGENA on the transcriptomic data corresponding to each sex (**Tables S5**)  Table S5. Female ferrets: MEGENA network module composition, related to Figure 4
Genes (15): CBR3, CDK13, CHAMP1, CHD9, DOP1A, ERO1B, FGD6, KXD1, LRCH3, MAP4K3, PPIL4, RAD51B, SCAF4, WNK3, XKRX

Column: mmc6.xlsx-TableS5-Unnamed_333
Caption: with increased granularity. We performed MEGENA on the transcriptomic data corresponding to each sex (**Tables S5**)  Table S5. Female ferrets: MEGENA network module composition, related to Figure 4
Genes (16): BMF, CDKL5, DENND4C, DICER1, EYA3, FEM1B, GFPT1, NBEAL1, NSD3, R3HDM1, SIK2, SPON1, TBL1XR1, TNKS2, USP9X, ZBTB25

Column: mmc6.xlsx-TableS5-Unnamed_334
Caption: with increased granularity. We performed MEGENA on the transcriptomic data corresponding to each sex (**Tables S5**)  Table S5. Female ferrets: MEGENA network module composition, related to Figure 4
Genes (10): BORCS5, HERC1, HIC2, NCBP3, NSD1, OTUD7B, RAD54L2, TBC1D9, TTBK2, VPS13D

Column: mmc6.xlsx-TableS5-Unnamed_335
Caption: with increased granularity. We performed MEGENA on the transcriptomic data corresponding to each sex (**Tables S5**)  Table S5. Female ferrets: MEGENA network module composition, related to Figure 4
Genes (45): ADGRL2, B4GALT4, CADPS2, CCDC8, CD3E, CD3G, CD8A, CLIC6, CREB5, CTSW, DAPL1, DDX50, ELOVL4, ESM1, GPR171, HOOK1, ITM2A, JPH1, KRABD4, KRT80, MMP7, MRPS9, NPHP1, NUP107, PDCD4, PLEKHA1, PRDX4, PRKCH, PRKCQ, RBL1, RYK, SFMBT2, SLC20A1, SLC6A13, SNRPA1, STAT4, STK39, TDRD9, THEMIS, TMEM17, TOX, TRAT1, TTK, TXK, ZAN

Column: mmc6.xlsx-TableS5-Unnamed_336
Caption: with increased granularity. We performed MEGENA on the transcriptomic data corresponding to each sex (**Tables S5**)  Table S5. Female ferrets: MEGENA network module composition, related to Figure 4
Genes (167): ACBD3, ACRV1, ADCY5, ADORA2B, ALDH9A1, ALPK2, AQP11, AR, ARFIP2, ARHGAP20, ARHGAP24, ARHGEF10, ARHGEF3, ARHGEF4, ARHGEF5, ARL4C, ARMC12, ATMIN, ATP1B1, AXIN2, BAG5, BCL11B, BICDL1, BMPR1A, BPIFC, BRI3BP, BTBD3, CASP2, CC2D2A, CCDC149, CCR7, CD2, CD247, CD27, CD28, CD3D, CD4, CD40LG, CD6, CD8B, CD99, CERK, CHST14, CNTNAP4, CRYBG2, CSGALNACT1, CTSF, DDR1, DENND2D, DHCR24, DOCK6, DPH3, EFR3B, ERICH1, ESR2, FARP2, FEN1, FRAS1, FST, GALE, GALNT6, GATA3, GBGT1, GNAL, GNB1L, GOLM2, GPC1, GPR174, GRAMD2B, HARBI1, HASPIN, HYAL2, IL7R, IQCC, ITGA2, ITK, KCNQ4, KCTD10, LCK, LDLR, LIN9, LRRC23, LSS, LURAP1, MAPKBP1, MCM5, MTHFD1L, MTMR12, NAB2, NAV2, NCALD, NCOR2, NDRG2, NRP1, NUDT2, NUGGC, NYNRIN, OTUB2, PAFAH1B3, PASK, PCED1B, PDCD7, PDP2, PHKB, PIANP, PIK3R1, PLAGL1, PLB1, PLCE1, PLEKHA8, PLXND1, PMFBP1, POLA1, POLE, POMGNT1, POMK, PRDM11, PRSS22, PTPN7, PTPRF, PVRIG, RAD51, RALGAPA2, RCAN3, RGS12, RHOH, RILPL1, RPA1, RTP1, SCLY, SFXN3, SHF, SHROOM1, SKAP1, SLA2, SLC22A17, SLC27A5, SLC35F2, SMAD7, SPACA9, SPSB1, SRPRB, STAMBPL1, SUSD2, SYNGR1, SYNPO, TANC1, TBX18, TCF19, TCF7, TESPA1, TMEM64, TNFRSF25, TOMM34, TRAF4, TRIB2, UBASH3A, UBL7, VEGFC, WDR7, WDR72, ZAP70, ZBTB32, ZNF550, ZNF667, ZNF677, ZNF683

Column: mmc6.xlsx-TableS5-Unnamed_337
Caption: with increased granularity. We performed MEGENA on the transcriptomic data corresponding to each sex (**Tables S5**)  Table S5. Female ferrets: MEGENA network module composition, related to Figure 4
Genes (73): ABAT, ADGRB2, ANK2, APOLD1, ARHGEF26, AUTS2, B4GALNT4, BMP4, CAMK1D, CAMK4, CD5, CHD3, CHST2, CLIP4, CRIP2, CTNS, CUL1, CYP4V2, CYTH1, DNAJC9, DTX1, EDC3, ENO2, ENTPD6, F2R, GDPD5, HINT3, HRH2, HS3ST3B1, INKA2, JAKMIP2, KIAA1328, KIAA1671, KIF7, LAMA3, LAX1, LEF1, MNAT1, MTRFR, PAPLN, PARD3, PATJ, PDE4D, PHF20, PIK3R3, PLCG1, PLCL1, PMEPA1, PNMA8A, PPFIA4, PTPRU, PYGO2, RGCC, SATB1, SLC27A4, SLC29A4, SPMIP3, STRA6, SUV39H1, THOC3, TLE1, TMEM123, TMEM171, TMEM59L, TNF, TNFRSF4, TRIM7, TSPYL2, VAMP1, ZC3H12D, ZNF114, ZNF350, ZNF507

Column: mmc6.xlsx-TableS5-Unnamed_338
Caption: with increased granularity. We performed MEGENA on the transcriptomic data corresponding to each sex (**Tables S5**)  Table S5. Female ferrets: MEGENA network module composition, related to Figure 4
Genes (50): ACBD5, AMT, ANKZF1, ANO9, ARMC7, BAIAP3, C19orf47, C3orf49, CDAN1, CEP72, CFAP119, CIDEB, CLIP3, CTC1, DENND1C, DIS3L, DTX3, EGFL8, ESYT2, FAM161B, FASTK, GPSM2, HR, KHK, LDB1, LPCAT4, ODF2, PCID2, PCMTD2, PHAF1, POU6F1, PRPF40B, RBM4B, RPP21, SCARF1, SMAD1, SPATA6L, SPTBN4, TAS1R3, TMEM235, TRIM65, TTC19, UCK1, ULK3, UPF3A, URM1, WDR54, WRAP53, ZMYM3, ZNF7

Column: mmc6.xlsx-TableS5-Unnamed_339
Caption: with increased granularity. We performed MEGENA on the transcriptomic data corresponding to each sex (**Tables S5**)  Table S5. Female ferrets: MEGENA network module composition, related to Figure 4
Genes (54): ACOT8, ACTR5, ADAM10, AKR7A2, AMOTL1, APAF1, APPBP2, ATAD2B, BAIAP2L2, BNIP2, C16orf95, CCS, CENPV, CIAO3, CLTC, DGKZ, EDEM3, EFEMP2, EFNB1, EML3, EXOC5, FDPS, GMEB1, HDAC10, HERC4, HEY2, IL6R, INTS11, LMAN1L, LPAR5, MAN1C1, MUS81, NAA40, NCAPH2, NXT1, PRXL2B, PTOV1, PUDP, RAB3A, SLC39A9, SMARCB1, SOCS2, SPN, SUPT20H, TARBP2, TBC1D10B, TBC1D17, TCEA3, TIMM50, TNFRSF18, TRAPPC8, TSEN54, XPR1, XYLT2

Column: mmc6.xlsx-TableS5-Unnamed_340
Caption: with increased granularity. We performed MEGENA on the transcriptomic data corresponding to each sex (**Tables S5**)  Table S5. Female ferrets: MEGENA network module composition, related to Figure 4
Genes (18): ABT1, BMP2, CEP85, DNAJC1, FITM2, FLT3LG, GLE1, KBTBD6, KLHL12, LIAS, MAD2L1BP, MEPCE, QTRT2, TOB2, ZNF154, ZNF425, ZNF691, ZSCAN21

Column: mmc6.xlsx-TableS5-Unnamed_341
Caption: with increased granularity. We performed MEGENA on the transcriptomic data corresponding to each sex (**Tables S5**)  Table S5. Female ferrets: MEGENA network module composition, related to Figure 4
Genes (10): CBLB, CHM, HUWE1, KMT2A, MAP3K12, PEAK1, SETBP1, SMC1A, TASOR2, YIPF3

Column: mmc6.xlsx-TableS5-Unnamed_342
Caption: with increased granularity. We performed MEGENA on the transcriptomic data corresponding to each sex (**Tables S5**)  Table S5. Female ferrets: MEGENA network module composition, related to Figure 4
Genes (32): ABL2, AGO3, ANKRD17, ARK2N, BDP1, BIRC6, CEP350, DYNC2H1, FBXO21, HECTD4, HERC2, HIVEP2, ITGB4, MGA, MTR, MYCBP2, PPP1R12B, REL, SACS, SMAD3, SMG1, SNX12, THAP9, TPR, TRIP11, TTF1, USP49, VPS13B, ZBTB37, ZBTB43, ZC3H13, ZFP36L1

Column: mmc6.xlsx-TableS5-Unnamed_343
Caption: with increased granularity. We performed MEGENA on the transcriptomic data corresponding to each sex (**Tables S5**)  Table S5. Female ferrets: MEGENA network module composition, related to Figure 4
Genes (13): ANKRD44, ARID4B, BBX, C11orf65, DOCK11, FLVCR1, FOXP1, HECTD1, PDE7A, PRKD3, RSF1, SETDB2, USP34

Column: mmc6.xlsx-TableS5-Unnamed_344
Caption: with increased granularity. We performed MEGENA on the transcriptomic data corresponding to each sex (**Tables S5**)  Table S5. Female ferrets: MEGENA network module composition, related to Figure 4
Genes (11): ALMS1, AP2S1, C11orf42, CELF1, CHCHD2, HELB, PRR14L, PRRC2C, SRRM2, TNRC6A, YJEFN3

Column: mmc6.xlsx-TableS5-Unnamed_345
Caption: with increased granularity. We performed MEGENA on the transcriptomic data corresponding to each sex (**Tables S5**)  Table S5. Female ferrets: MEGENA network module composition, related to Figure 4
Genes (46): ACACB, ARID1B, BCL11A, BEND5, BLK, CALU, CCDC9B, CD74, CD79B, CNR2, CNTNAP5, CSAD, CXCR5, DCTD, DDX27, DOCK9, DSTYK, FCMR, FOXN3, GLS2, ITPR3, JUP, KCNH3, LBH, LSR, NXPH3, PARS2, PAX5, PER2, PNPLA3, POU2AF1, PRCC, PRKCE, PRKD2, PROSER3, RAI1, RRP8, SHD, SPMAP2, SWAP70, TCP11L1, TFAP4, TSPYL5, VAV2, WDFY4, ZNF133

Column: mmc6.xlsx-TableS5-Unnamed_346
Caption: with increased granularity. We performed MEGENA on the transcriptomic data corresponding to each sex (**Tables S5**)  Table S5. Female ferrets: MEGENA network module composition, related to Figure 4
Genes (8): ABHD12, ASCC1, PUM3, SRD5A1, TCEA1, URI1, ZCCHC9, ZNF790

Column: mmc6.xlsx-TableS5-Unnamed_347
Caption: with increased granularity. We performed MEGENA on the transcriptomic data corresponding to each sex (**Tables S5**)  Table S5. Female ferrets: MEGENA network module composition, related to Figure 4
Genes (35): ABL1, ALOX15, CDC45, CLDND2, CLSTN3, CUX2, CWH43, DKKL1, DRC1, DSE, FXYD2, GFI1, GNLY, GZMB, GZMH, GZMK, HSPG2, HTRA1, KCNMA1, KLRD1, MFGE8, NCR1, NKG7, PRF1, PTPN4, QPCTL, RAB19, RAPGEF3, RARRES1, SFTPB, SIGLECL1, SLAMF7, SYTL2, TACR1, THSD7B

Column: mmc6.xlsx-TableS5-Unnamed_348
Caption: with increased granularity. We performed MEGENA on the transcriptomic data corresponding to each sex (**Tables S5**)  Table S5. Female ferrets: MEGENA network module composition, related to Figure 4
Genes (18): ARHGAP32, C1orf54, CD72, CD79A, COXFA4L2, CPT1C, DDX21, DKK1, EAF2, ESCO2, FCRLA, PBK, PLAC8, SDC4, TNFRSF13C, TP53I3, ZNF70, ZSWIM1

Column: mmc6.xlsx-TableS5-Unnamed_349
Caption: with increased granularity. We performed MEGENA on the transcriptomic data corresponding to each sex (**Tables S5**)  Table S5. Female ferrets: MEGENA network module composition, related to Figure 4
Genes (22): ADAMTS6, ALCAM, ARMC2, ATP8A1, BLNK, DENND5B, DNAL1, FAABTP, FGD2, HEMK2, IRAG2, KCNQ5, KIF27, LAMP3, METTL4, MRPL52, PLEKHA2, RUNX1T1, SETD2, TNFRSF21, ZBTB10, ZNF318

Column: mmc6.xlsx-TableS5-Unnamed_350
Caption: with increased granularity. We performed MEGENA on the transcriptomic data corresponding to each sex (**Tables S5**)  Table S5. Female ferrets: MEGENA network module composition, related to Figure 4
Genes (25): BCL7A, CALML6, CARMIL3, CECR2, CELSR1, ECE2, KCNH2, KCTD1, KCTD15, LIMD1, LMO4, MRGPRF, MS4A10, MTCL2, PDE7B, PROB1, PTPMT1, PXDN, RAPGEF5, SEMA4C, SUPT3H, TCTA, TMEM255B, TP53I11, ZNF280B

Column: mmc6.xlsx-TableS5-Unnamed_351
Caption: with increased granularity. We performed MEGENA on the transcriptomic data corresponding to each sex (**Tables S5**)  Table S5. Female ferrets: MEGENA network module composition, related to Figure 4
Genes (9): ALDH7A1, C2orf42, CTR9, HTR3B, NECAB2, PAN2, PHLDB1, PWWP2A, TREH

Column: mmc6.xlsx-TableS5-Unnamed_352
Caption: with increased granularity. We performed MEGENA on the transcriptomic data corresponding to each sex (**Tables S5**)  Table S5. Female ferrets: MEGENA network module composition, related to Figure 4
Genes (23): CDK18, DNA2, DPH1, DUSP26, FYN, LHX3, LPCAT1, LTBP1, MAP2K1, MS4A1, NEU1, NIBAN3, NSUN4, OTOG, OVCA2, PRPF38A, RAPGEFL1, SLC22A3, SOX5, STARD8, SULF2, TJP3, USP2
